Gene lists read by software from the paper's tables and supplementary files (Rummagene). Names were converted to human gene symbols, whatever the organism studied; row order is not kept.

Genes (24): CYP1B1 DAB2 NR1H3 FCGRT CST7 CTSZ DOK2 SMPDL3A VNN1 LILRB2 S100A8 CD33 LYVE1 CTSB NCF4 LYZ PLTP FTL PYCARD CD14 C2 LGMN CCL18 IL10RA
Column: pone.0075764.s002.xlsx-Sheet1-probe_miner_gene_name
Caption: [15] for correlation between AQP9 expression and other transcripts. The results are summarized in **File S1**  Analysis of publicly available microarray data sets for correlation between AQP9 expression and other transcripts. AQP9 mRNA was co-regulated with several transcripts (ranked by Pearson r) encoding components of the innate immune response, such as complement components and molecules known to mediate responses to bacterial lipopolysaccharide (LPS). Specifically, AQP9 expression appeared highly correlated with calgranulin A (S100A8) and calgranulin B (S100A9).(XLSX)  Click here for additional data file

Paper: PMC3783410
